Paper: PMC6693985
Source: Rummagene, which extracts columns of genes from supplementary tables. Genes are given as human symbols even where the study used another organism, and not in the table's order.

Column: nihms-1517353.nxml--Gene
Caption: covariate linear regression models for African American and European Caucasian subjects are shown in **Table 6**  Linear regression model components for morphine dose by race: top SNPs by candidate gene and covariatesGeneOPRD1UGT2B7OPRM1ABCB1DRD2TAOK3MC1RARRB2KCNJ6COMT
Genes (9): ABCB1, ARRB2, COMT, DRD2, KCNJ6, MC1R, OPRD1, OPRM1, UGT2B7

Column: nihms-1517353.nxml--African_Americans; nihms-1517353.nxml--Unnamed_5
Genes (10): ABCB1, ARRB2, COMT, DRD2, KCNJ6, MC1R, OPRD1, OPRM1, TAOK3, UGT2B7
